Paper: PMC7382190
Source: Rummagene, which extracts columns of genes from supplementary tables. Genes are given as human symbols even where the study used another organism, and not in the table's order.

Column: FSN3-8-3308.nxml--Gene
Caption: (mantle diet) for 4–8 weeks. The contents of each diet are shown in Table **1**  Primer sequences used in semiquantitative RT‐PCRβ‐actinCuZn‐SODMn‐SODHO−1ATF4GRP78CHOPG6PasePEPCKSOCS3TNFIL−1
Genes (7): ATF4 DDIT3 G6PC1 HSPA5 PCK2 SOCS3 TNF
